Source: Rummagene, which extracts columns of genes from supplementary tables. Genes are given as human symbols even where the study used another organism, and not in the table's order.

Genes (6): POMT1, CALR, RGN, LTF, LTA, BLOC1S3
Column: brainsci-14-00175.nxml-Table_1-Label

Paper: PMC10886768
